Paper: PMC7794542
Gene lists read by software from the paper's tables and supplementary files (Rummagene). Names were converted to human gene symbols, whatever the organism studied; row order is not kept.

Column: 41598_2020_80655_MOESM1_ESM.xlsx-S_Table_1-Unnamed_9
Caption: vitamin D GWAS conducted by Manousaki et al.: a GWAS in UK Biobank including 40**1**  Supplementary Information
Genes (55): ABO ADH1A APOC1 ARNT CADM2 CELSR2 CETP COG5 CPS1 CYP2R1 DNAH11 DOCK7 DOK7 DSG1 EBF2 FBXL19 FDPS FLG FOXO6 GATA4 GC GCKR HAL HSD17B11 KLK10 LDLR LIPC MAT1A MED23 MRPL3 NPAS2 NPHS1 NRIP1 PADI1 PDILT PEAK1 PLA2G3 PLEKHA7 RER1 RHOA SCUBE1 SEC23A SERPINB11 SLCO1B1 STAP2 SULT2A1 TDRD15 TFDP2 TM6SF2 TMEM151A TNFAIP8 UGT1A4 UGT2B7 ZNF808 ZPR1
